Paper: PMC10234373
Source: Rummagene, which extracts columns of genes from supplementary tables. Genes are given as human symbols even where the study used another organism, and not in the table's order.

Column: SCI2023-8427767.pdf-9-Unnamed_0
Genes (9): ABHD8, DOCK6, EEFSEC, GDPD3, HEMK2, PRICKLE3, RAB11B, RPAP1, ZNF79
